Gene lists read by software from the paper's tables and supplementary files (Rummagene). Names were converted to human gene symbols, whatever the organism studied; row order is not kept.

Genes (31): CCNL2 CDK11A SAMD11 MIB2 ACAP3 NOC2L CPTP KLHL17 PLEKHN1 TMEM240 SSU72 VWA1 SLC35E2B PUSL1 AURKAIP1 HES4 ATAD3B C1orf159 DVL1 CDK11B SDF4 INTS11 ISG15 UBE2J2 ATAD3A AGRN FNDC10 C1QTNF12 SCNN1D B3GALT6 MRPL20
Column: ADVS-12-2501734-s002.pdf-0-gene

Genes (56): SLC45A1 PER3 GPR153 NPHP4 SKI KCNAB2 TMEM201 PEX10 TTC34 SLC25A33 ERRFI1 FAAP20 PIK3CD CHD5 ENO1 RERE PRXL2B DNAJC11 PHF13 PLEKHG5 ARHGEF16 TNFRSF14 GPR157 LZIC KLHL21 PANK4 VAMP3 H6PD MORN1 RER1 MEGF6 RNF207 TPRG1L CLSTN1 WRAP73 SPSB1 TNFRSF25 DFFB PLCH2 PARK7 LRRC47 CTNNBIP1 TP73 C1orf174 CAMTA1 ZBTB48 NADK PRKCZ ACOT7 RPL22 ICMT TMEM52 NOL9 THAP3 CEP104 GNB1
Column: ADVS-12-2501734-s002.pdf-1-ENSG00000215790

Genes (52): KIAA2013 PGD UQCRHL DISP3 KAZN EXOSC10 SZRD1 MIIP EFHD2 KIF1B DHRS3 MTOR ARHGEF19 FBXO2 PLOD1 TMEM51 CENPS FAM131C SRM TARDBP FBLIM1 CROCC DFFA FBXO42 SPATA21 NECAP2 CASP9 UBE4B DNAJC16 CASZ1 MFAP2 MFN2 SPEN EPHA2 MTHFR PLEKHM2 DDI2 CLCN6 UBIAD1 PRDM2 SDHB AGMAT CPLANE2 MAD2L2 PEX14 ZBTB17 VPS13D FBXO44 NBPF1 AGTRAP FBXO6 ATP13A2
Column: ADVS-12-2501734-s002.pdf-2-ENSG00000173614

Genes (55): E2F2 KDM1A KIF17 CAMK2N1 FUCA1 HNRNPR HP1BP3 LYPLA2 RCC2 PINK1 ALDH4A1 OTUD3 CAPZB ELOA DDOST LUZP1 SRSF10 SH2D5 ZBTB40 GALE HSPG2 AKR7L IFNLR1 NIPAL3 SLC66A1 CDC42 IFFO2 IL22RA1 ASAP3 AKR7A3 RAP1GAP MICOS10 RPL11 MUL1 EPHB2 TMCO4 UBR4 ARHGEF10L MRTO4 PITHD1 ZNF436 NBPF3 HMGCL PADI3 PADI1 FAM43B PNRC2 KLHDC7A EIF4G3 STPG1 USP48 AKR7A2 ID3 ECE1 EMC1
Column: ADVS-12-2501734-s002.pdf-3-ENSG00000117115

Genes (60): SELENON WASF2 ZDHHC18 SYF2 ZNF593 DHDDS LDLRAP1 FAM76A RCC1 PAFAH2 SFN CRYBG2 UBXN11 GPATCH3 PHACTR4 PDIK1L RPA2 AUNIP STX12 SYTL1 CLIC4 SLC9A1 THEMIS2 AHDC1 SESN2 SH3BGRL3 PIGV PAQR7 XKR8 TMEM222 WDTC1 TMEM50A RPS6KA1 MACO1 GPR3 SRRM1 HMGN2 ARID1A NUDC PPP1R8 MTFR1L PTAFR IFI6 DNAJC8 MED18 ZNF593OS TRNP1 EYA3 MAP3K6 STMN1 ATP5IF1 GMEB1 TRNAU1AP RSRP1 TENT5B RAB42 CEP85 TAF12 GPN2 SMPDL3B
Column: ADVS-12-2501734-s002.pdf-4-ENSG00000117602

Genes (59): TINAGL1 AGO1 ZNF362 NHSL3 TMEM234 HPCA PSMB2 ZSCAN20 KHDRBS1 AGO4 EIF3I IQCC KPNA6 ZBTB8B AZIN2 BSDC1 S100PBP ZCCHC17 SERINC2 TSLIG1 SNRNP40 TMEM54 PUM1 FAM167B C1orf216 PHC2 KIAA0319L NCDN FAM229A TRIM62 ZMYM1 CLSPN SDC3 PEF1 YARS1 ZBTB8A SFPQ AK2 RBBP4 HDAC1 SYNC ZMYM4 RNF19B SMIM12 EPB41 TMEM39B ZMYM6 GJB3 CCDC28B MECR TXLNA DLGAP3 SRSF4 PTPRU AGO3 TMEM200B MARCKSL1 ADGRB2 PTP4A2
Column: ADVS-12-2501734-s002.pdf-5-ENSG00000198492

Genes (57): YRDC MNMIP1 GNL2 KCNQ4 STK40 C1orf122 NFYC PPT1 ZFP69B AKIRIN1 NDUFS5 FHL3 RLF FOXJ3 PPCS MYCL PABPC4 MANEAL SLFNL1 CCDC30 PPIE BMP8B INPP5B MACF1 EXO5 AIRIM MRPS15 OXCT2 ZMPSTE24 MFSD2A RIMKLA MYCBP CDCA8 SF3A3 TRAPPC3 SCMH1 UTP11 TRIT1 ZFP69 CITED4 SMAP2 EPHA10 RRAGC ZC3H12A CAP1 OSCP1 THRAP3 LSM10 RIMS3 EVA1B HIVEP3 MTF1 CTPS1 MEAF6 SNIP1 MAP7D1 ZNF684
Column: ADVS-12-2501734-s002.pdf-6-ENSG00000116863

Genes (57): RNF220 SLC6A9 UQCRH POMGNT1 PIK3R3 KIF2C TESK2 SZT2 DPH2 YBX1 DMAP1 EBNA1BP2 C1orf50 TOE1 UROD MMACHC CCDC24 BEST4 PTPRF CDC20 HECTD3 TMEM53 SLC2A1 TSPAN1 LURAP1 P3H1 BTBD19 AKR1A1 CFAP57 PRDX1 MUTYH B4GALT2 ZNF691 GPBP1L1 MED8 TMEM69 ERI3 ST3GAL3 ELOVL1 KDM4A EIF2B3 RPS8 MAST2 LRRC41 KLF17 HYI NASP SVBP ZSWIM5 PLK3 CCDC17 PTCH2 ERMAP RAD54L KLHL27 IPO13 ATP6V0B
Column: ADVS-12-2501734-s002.pdf-7-ENSG00000171960

Genes (56): NRDC CC2D1B RNF11 MYSM1 SPATA6 CYP2J2 STIL CZIB NDC1 TXNDC12 ZFYVE9 PRPF38A MAGOH FAF1 JUN FOXD2 CYB5R5 PLPP3 SSBP3 ZYG11B EPS15 TCEANC2 CDKN2C SCP2 ECHDC2 USP24 MRPL37 PRKAA2 ORC1 OSBPL9 IFT25 YIPF1 RAB3B PARS2 FGGY EFCAB14 FAAH CMPK1 MOB3C LRP8 COA7 DHCR24 ACOT11 CPT2 BTF3L4 ATPAF1 TUT4 KTI12 HOOK1 TTC39A OMA1 LRRC42 TMEM59 TTC4 MKNK1 PDZK1IP1
Column: ADVS-12-2501734-s002.pdf-8-ENSG00000117481

Genes (60): MIGA1 ANKRD13C DNAJB4 NEXN USP1 BCL10 SLC35D1 MCOLN3 CRYZ ITGB3BP SERBP1 GADD45A CTBS DNAI4 SRSF11 PGM1 ZRANB2 LEPROT NEGR1 WLS LRRC40 ZZZ3 SYDE2 GNG5 ACADM DNAJC6 ROR1 AK5 MCOLN2 USP33 GNG12 TTLL7 DEPDC1 PATJ JAK1 ADGRL2 CACHD1 CTH SSX2IP PRKACB ATG4C CCN1 FPGT LEPR SLC44A5 LRRIQ3 EFCAB7 RABGGTB MIER1 PIGK RPF1 ALG6 AK4 DDAH1 FUBP1 C1orf52 TYW3 RAVER2 DOCK7 ZNHIT6
Column: ADVS-12-2501734-s002.pdf-9-ENSG00000162604

Genes (51): CDC14A LRRC8B CCDC18 SELENOF DNTTIP2 SLC35A3 SNX7 RPL5 FNBP1L DBT PTBP2 ZNF644 HS2ST1 EPHX4 RBMXL1 FRRS1 F3 AGL ALG14 RWDD3 TGFBR3 CDC7 SH3GLB1 DPYD KYAT3 SLC71A1 ZNF326 BCAR3 RTCA GFI1 PKN2 BTBD8 GTF2B GBP3 LMO4 TRMT13 TLCD4 CNN3 DIPK1A ARHGAP29 TMED5 GLMN RPAP2 LRRC8D SASS6 EVI5 MTF2 LRRC8C ABCD3 GCLM DR1
Column: ADVS-12-2501734-s002.pdf-10-ENSG00000122417

Genes (55): CYB561D1 KCNC4 CTTNBP2NL TMEM167B PSMA5 LAMTOR5 SORT1 INKA2 SLC25A24 WNT2B C1orf162 MOV10 TAFA3 LRIF1 PRPF38B SLC30A7 DDX20 AMIGO1 HENMT1 AHCYL1 RAP1A STXBP3 AMY2B TAF13 RBM15 CAPZA1 AKNAD1 GSTM3 DRAM2 GSTM4 SARS1 CEPT1 AMPD2 CELSR2 STRIP1 EEIG2 PSRC1 PPM1J DPH5 VAV3 RNPC3 WDR47 CLCC1 WDR77 RHOC PRMT6 ELAPOR1 SLC16A1 ATXN7L2 OVGP1 CSF1 GPSM2 ATP5PB ST7L GNAI3
Column: ADVS-12-2501734-s002.pdf-11-ENSG00000162694

Genes (42): NGF NBPF20 ITGA10 TRIM33 CSDE1 MAN1A2 HIPK1 RUMY4 BCL2L15 MAGI3 IGSF3 SIKE1 RSBN1 ATP1A1 AP4B1 NOTCH2 NRAS BCAS2 PTGFRN PHGDH PEX11B NUDT17 GDAP2 RUMY2 SLC22A15 PIAS3 CD58 VANGL1 WDR3 DCLRE1B SPAG17 DENND2C PDE4DIP SRGAP2C PHTF1 WARS2 TTF2 LRIG2 TRIM45 ZNF697 POLR3GL SRGAP2B
Column: ADVS-12-2501734-s002.pdf-12-ENSG00000226419

Genes (38): C1orf56 ARNT MTMR11 BNIPL PRKAB2 SETDB1 SV2A H2BC18 CDC42SE1 PLEKHO1 MCL1 VPS45 H2AC20 SF3B4 ECM1 GABPB2 GPHRB H2BC21 BOLA1 ACP6 MINDY1 MLLT11 ENSA CTSK GOLPH3L BCL9 CTSS RPRD2 ANP32E GPHRA CHD1L APH1A HORMAD1 PRPF3 CERS2 PRUNE1 ADAMTSL4 TARS2
Column: ADVS-12-2501734-s002.pdf-13-ENSG00000186141

Genes (57): GATAD2B JTB SNX27 S100A1 INTS3 TUFT1 OAZ3 LTAP1 RPS27 S100A13 PSMD4 EFNA3 HAX1 S100A3 NPR1 LYSMD1 S100A4 CREB3L4 PYGO2 RFX5 CRTC2 ZNF687 ILF2 UBE2Q1 SNAPIN FLAD1 CGN DENND4B ADAR S100A2 PIP5K1A SLC27A3 UBAP2L S100A16 RAB13 S100A11 SHC1 ADAM15 VPS72 POGZ IL6R MRPL9 ZBTB7B SLC39A1 ATP8B2 CKS1B S100A10 PMVK EFNA4 THEM4 TDRKH PI4KB S100A6 PSMB4 CHTOP PBXIP1 TPM3
Column: ADVS-12-2501734-s002.pdf-14-ENSG00000143434

Genes (60): LMNA ARHGEF2 ARHGEF11 MUC1 PIGM IQGAP3 HCN3 SLC50A1 CRABP2 NAXE CLK2 PAQR6 GON4L GBA1 DPM3 NCSTN SCAMP3 KIRREL1 KHDC4 DCAF8 THBS3 DUSP23 PMF1 SSR2 MRPL24 SYT11 PRCC CCT3 RIT1 COPA SMG5 IGSF8 TRIM46 ISG20L2 ENTREP3 PEA15 MSTO1 MEF2D CFAP45 HDGF LAMTOR2 NES MTX1 ASH1L UBQLN4 GPATCH4 METTL25B ETV3 TMEM79 PEX19 KRTCAP2 GLMP MEX3A DAP3 YY1AP1 TAGLN2 SLC25A44 FDPS PEAR1 RUSC1
Column: ADVS-12-2501734-s002.pdf-15-ENSG00000169242

Genes (61): HSD17B7 NOS1AP METTL18 TSTD1 PPOX TNFSF18 MPC2 CFAP126 TOMM40L SUCO USP21 DNM3 PRDX6 DUSP12 B4GALT3 TIPRL UHMK1 NME7 SLC19A2 PFDN2 RCSD1 KIFAP3 VAMP4 USF1 GPR161 RGS5 UCK2 DDR2 TADA1 CREG1 GORAB NUF2 ATF6 DARS2 ALDH9A1 SCYL3 FIRRM PRRC2C POGK POU2F1 TMCO1 TBX19 PIGC UAP1 DEDD CENPL MGST3 C1orf226 SDHC DCAF6 BLZF1 SFT2D2 NIT1 OLFML2B MPZL1 ATP1B1 NDUFS2 KLHL20 UFC1 PBX1 METTL13
Column: ADVS-12-2501734-s002.pdf-16-ENSG00000158769

Genes (58): CACYBP ZBTB41 RC3H1 FAM20B ARPC5 GLRX2 ACBD6 COP1 GLUL TRMT1L TOR3A SWT1 CDC73 SMG7 ASPM TOR1AIP1 RALGPS2 UCHL5 TOR1AIP2 C1orf53 ABL2 XPR1 EDEM3 RASAL2 LAMC1 NIBAN1 RNF2 NEK7 ODR4 NR5A2 PTGS2 COLGALT2 C1orf21 KIAA0040 HMCN1 ZBTB37 LHX4 RABGAP1L CEP350 SOAT1 RGL1 PLA2G4A STX6 MR1 QSOX1 NMNAT2 DHX9 KCNT2 TPR MRPS14 LAMC2 IER5 TSEN15 RGS2 RO60 IVNS1ABP ZNF281 DENND1B
Column: ADVS-12-2501734-s002.pdf-17-ENSG00000234741

Genes (55): YOD1 TMEM9 PLXNA2 SLC45A3 RNPEP LAMB3 DDX59 RABIF DYRK3 KDM5B TMEM81 NAV1 ZBED6 TIMM17A CD46 C1orf74 SNRPE GOLT1A TMEM183A MDM4 ETNK2 PPP1R12B BTG2 TMCC2 SOX13 CD55 PPFIA4 CSRP1 PFKFB2 ARL8A PHLDA3 ADORA1 CAMSAP2 ATP2B4 ELK4 UBE2T SLC41A1 ADIPOR1 PIK3C2B RAB29 EIF2D SHISA4 MAPKAPK2 NUAK2 DSTYK PPP1R15B IPO9 RUMY1 INAVA CYB5R1 NUCKS1 ZC3H11A RBBP5 KLHL12 ELF3
Column: ADVS-12-2501734-s002.pdf-18-ENSG00000118193

Genes (57): NVL RRP15 TP53BP2 DUSP10 CAPN2 VASH2 TRAF5 ATF3 LPGAT1 SERTAD4 FLVCR1 PPP2R5A LYPLAL1 NEK2 MARK1 TAF1A RCOR3 GPATCH2 TMEM63A NSL1 KCTD3 SMYD2 FBXO28 BPNT1 PTPN14 EPHX1 CENPF DNAH14 ENAH BROX CNIH4 MIA3 RAB3GAP2 SLC30A1 EPRS1 PACC1 DTL BATF3 CNIH3 DISP1 AIDA ANGEL2 INTS7 RPS6KC1 IARS2 DEGS1 WDR26 LBR HHAT C1orf115 TATDN3 TGFB2 MTARC1 MTARC2 HLX SRP9 NENF
Column: ADVS-12-2501734-s002.pdf-19-ENSG00000117597

Genes (60): IRF2BP2 TSNAX CCSAP PSEN2 ACBD3 RBM34 GNG4 IBA57 MAP3K21 B3GALNT2 H2AC25 GALNT2 COQ8A RAB4A C1orf35 ARF1 NID1 EGLN1 WNT9A JMJD4 PARP1 URB2 NTPCR MRPL55 GUK1 COA6 C1orf198 GPR137B TTC13 H3-3A ERO1B SNAP47 SDE2 PCNX2 ZNF678 RNF187 SIPA1L2 ARV1 GGPS1 ARID4B LYST GNPAT CDC42BPA TARBP1 GJC2 SPRTN NUP133 TOMM20 TAF5L TRIM11 LIN9 EXOC8 FAM89A RHOU LGALS8 COG2 ABCB10 FSAF1 OBSCN ITPKB
Column: ADVS-12-2501734-s002.pdf-20-ENSG00000143811

Genes (52): ZNF669 EXO1 HNRNPU COX20 RNF144A YWHAQ ADAM17 CEP170 SH3YL1 MTR ZNF496 EIPR1 ASAP2 PXDN TRAPPC12 TFB2M ADSS2 OPN3 GRHL1 RPS7 CPSF3 DESI2 CHML DRC8 HEATR1 ZNF124 AHCTF1 ACP1 SDCCAG8 ADI1 ID2 RNASEH1 ZNF695 TAF1B SMYD3 CYS1 ZBTB18 IAH1 ITGB1BP1 ZNF672 FH ZNF692 KIDINS220 MBOAT2 AKT3 CNST SCCPDH PGBD2 SH3BP5L FAM110C TMEM18 KLF11
Column: ADVS-12-2501734-s002.pdf-21-ENSG00000273058

Genes (64): RAB10 ATAD2B ADCY3 LAPTM4A CGREF1 KIF3C PREB NBAS SF3B6 WDCP CENPA MAPRE3 SLC66A3 ITSN2 RDH14 ATP6V1C2 SLC5A6 PUM2 HADHB OST4 HADHA FAM228B TMEM214 SELENOI LDAH SDC1 HS1BP3 GEN1 DNMT3A CENPO DTNB TP53I3 DDX1 CAD UCN EFR3B ATRAID MPV17 AGBL5 OSR1 ASXL2 SLC35F6 TTC32 RHOB PTRHD1 NCOA1 WDR35 TRIB2 GTF3C2 E2F6 GAREM2 ROCK2 PDIA6 HPCAL1 KLHL29 DNAJC27 LPIN1 MATN3 UBXN2A NOL10 FKBP1B SMC6 KHK ODC1
Column: ADVS-12-2501734-s002.pdf-22-ENSG00000171848

Genes (63): DPY30 CDC42EP3 SLC4A1AP EHD3 STRN PRKD3 CEBPZOS ZNF513 WDR43 CRIM1 TTC27 THADA LCLAT1 YPEL5 SNX17 NDUFAF7 CEBPZ RMDN2 LTBP1 PPM1G YIPF4 HEATR5B GALNT14 GPN1 XDH SRSF7 MORN2 MRPL33 TRMT61B QPCT CLIP4 PKDCC HNRNPLL IFT172 SOS1 DHX57 EIF2AK2 TSLIG3A SPAST BIRC6 ZNF512 GPATCH11 THUMPD2 GALM FNDC4 FOSL2 CYP1B1 NRBP1 CCDC121 SLC30A6 FEZ2 MTA3 ATL2 EML4 PPP1CB COX7A2L GEMIN6 SUPT7L MAP4K3 RBKS MEMO1 SLC8A1 BABAM2
Column: ADVS-12-2501734-s002.pdf-23-ENSG00000115211

Genes (53): TMEM17 USP34 ATP6V1E2 FAM161A ACYP2 LRPPRC PRKCE PIGF STON1 REL VRK2 MSH6 ERLEC1 CLHC1 XPO1 PNPT1 PUS10 RPS27A CRIPT EPAS1 SOCS5 PAPOLG B3GNT2 SPTBN1 SRBD1 PLEKHH2 FBXO11 PSME4 PPM1B TTC7A CALM2 PPP1R21 GPR75 CFAP36 FOXN2 CHAC2 SLC3A1 DYNC2LI1 SANBR RTN4 PREPL EPCAM EML6 RHOQ CCDC88A MCFD2 FANCL MSH2 COMMD1 CCT4 CAMKMT PEX13 MTIF2
Column: ADVS-12-2501734-s002.pdf-24-ENSG00000152518

Genes (60): LGALSL SFXN5 PAIP2B WDPCP SNRPG MXD1 APLF SPR SLC1A4 CYP26B1 ZNF638 TIMCC TGFA ACTR2 MDH1 SPRED2 CEP68 ANXA4 ETAA1 GFPT1 PNO1 STAMBP C1D DNAAF10 PRADC1 ANTXR1 EXOC6B MCEE TPRKB DYSF VPS54 SMYD5 NFU1 SNRNP27 FBXO41 FBXO48 TEX261 VAX2 EGR4 ALMS1 RAB1A PCBP1 UGP2 SERTAD2 MEIS1 DUSP11 RAB11FIP5 C2orf42 MPHOSPH10 TIA1 AAK1 OTX1 PPP3R1 PELI1 PCYOX1 CCT7 GMCL1 CNRIP1 NAGK AFTPH
Column: ADVS-12-2501734-s002.pdf-25-ENSG00000115504

Genes (53): MRPL53 ELMOD3 MTHFD2 MOGS DCTN1 POLR1A KRCC1 MOB1A PTCD3 TET3 CCDC142 RMND5A LOXL3 VAMP8 CAPG ST3GAL5 EVA1A TMSB10 MRPL35 BOLA3 EIF2AK3 RTKN PCGF1 C2orf68 WDR54 AUP1 TMEM150A RNF181 RETSAT WBP1 KDM3A TTC31 SLC4A5 SEMA4F TCF7L1 USP39 TRABD2A TGOLN2 HK2 SUCLG1 GGCX IMMT LBX2 HTRA2 KCMF1 MAT2A DOK1 INO80B GCFC2 RNF103 MRPL19 CHMP3 POLE4
Column: ADVS-12-2501734-s002.pdf-26-ENSG00000114956

Genes (56): TMEM127 ZNF514 EIF5B UNC50 RNF149 ANKRD36 FAHD2B NEURL3 C2orf92 LYG1 TMEM131 ARID5A DUSP2 TXNDC9 IL1R2 RPL31 CIAO1 COX5B FAHD2A MGAT4A LMAN2L NCAPH ACTR1B MRPS5 CNNM4 TSGA10 MITD1 CNOT11 SLC67A2 REV1 KANSL3 ANKRD36B INPP4A MRPS9 LIPT1 CHST10 CNNM3 TMEM182 ANKRD39 SLC9A2 RPIA IL1R1 ANKRD36C IL18R1 NPAS2 STARD7 PDCL3 IL33R ANKRD23 SEMA4C MAP4K4 C2orf15 TBC1D8 COA5 SNRNP200 ZNF892
Column: ADVS-12-2501734-s002.pdf-27-ENSG00000234028

Genes (50): GCC2 MERTK CHCHD5 SLC35F5 CCDC138 MALL TTL RALB DDX18 ZNG1B TMEM185B NCK2 BUB1 ACTR3 INHBB ANAPC1 CCDC93 EPB41L5 PTPN4 GLI2 SOWAHC POLR1B TGFBRAP1 MTLN RGPD5 NPHP1 PSD4 STEAP3 TSLIG2 LIMS1 FHL2 TMEM177 RGPD3 ZC3H6 BCL2L11 PAX8 FOXD4L1 C2orf76 TMEM87B UXS1 SEPTIN10 ZC3H8 RABL2A CKAP2L INSIG2 RANBP2 RGPD6 RGPD8 SLC20A1 DBI
Column: ADVS-12-2501734-s002.pdf-28-ENSG00000231851

Genes (56): ARHGEF4 ARL5A DARS1 CCDC74B CLASP1 NMI SFT2D3 ZEB2 MZT2A NIFK MCM6 HS6ST1 UBXN4 MZT2B R3HDM1 SPOPL KIF5C CCDC74A CCNT2 TNFAIP6 BIN1 ACVR2A CYP27C1 RND3 POLR2D NEB STAM2 VMA22 MBD5 EPC2 CACNB4 AMMECR1L RAB3GAP1 QTMAN POTEF IMP4 MGAT5 MMADHC PLEKHB2 LIMS2 PTPN18 IWS1 RBM43 UGGT1 SAP130 ZRANB3 LYPD6 FAM168B TSN WDR33 ERCC3 ORC4 MAP3K2 GPR39 SMPD4 RIF1
Column: ADVS-12-2501734-s002.pdf-29-ENSG00000115112

Genes (55): DCAF17 IFIH1 NR4A2 CIRSR ITGA6 TANC1 GORASP2 WDSUB1 ITGB6 METTL8 GPD2 UBR3 BBS5 FASTKD1 TTC21B SPC25 SLC25A12 DLX2 HAT1 CFAP210 PKP4 PLA2R1 CERS6 COBLL1 GAD1 ACVR1 PDK1 TLK1 DPP4 GRB14 PSMD14 PRPF40A TANK SCRN3 RBMS1 DYNC1I2 STK39 SSB CDCA7 PPIG CYBRD1 GCA METAP1D FIGN BAZ2B MARCHF7 SP3 METTL5 ARL6IP6 PHOSPHO2 CD302 CCDC148 MAP3K20 OLA1 DLX1
Column: ADVS-12-2501734-s002.pdf-30-ENSG00000157827

Genes (52): MTX2 GULP1 ITGAV NFE2L2 CHN1 LNPK ITPRID2 RBM45 NUP35 GLS HOXD11 ZNF385B IFT70B HOXD9 ATP5MC3 ORMDL1 PRKRA STAT1 FKBP7 HIBCH SESTD1 HNRNPA3 IFT70A HOXD3 WDR75 NAB1 FAM171B PMS1 CWC22 INPP1 OSGEPL1 HOXD4 AGPS ANKAR MYO1B AKAP19 COL5A2 DNAJC10 HOXD10 NEMP2 TTN ASNSD1 TFPI DUSP19 OSBPL6 PLEKHA3 ZC3H15 NCKAP1 HOXD8 UBE2E3 ATF2 MFSD6
Column: ADVS-12-2501734-s002.pdf-31-ENSG00000163328

Genes (59): MAIP1 SGO2 BZW1 WDR12 ANKRD44 STK17B MDH1B PPIL3 CLK1 C2orf69 INO80D MOB4 CCDC150 FTCDNL1 NDUFB3 HECW2 FZD7 TMEFF2 PARD3B NDUFS1 STRADB SLC39A10 ZDBF2 HSPD1 NRP2 TRAK2 SUMO1 HSPE1 ORC2 MARS2 ICA1L ADAM23 BMPR2 GTF3C3 NOP58 SF3B1 SATB2 FAM117B RAPH1 CARF NIF3L1 HYCC2 PGAP1 KCTD18 ABI2 CFLAR CYP20A1 TMEM237 CASP8 SPATS2L KLF7 FASTKD2 ALS2 COQ10B EEF1B2 NBEAL1 TYW5 CREB1 AOX1
Column: ADVS-12-2501734-s002.pdf-32-ENSG00000173559

Genes (60): ATG9A PLCD4 SMARCAL1 ABCA12 FZD5 TMEM198 IDH1 OBSL1 SLC23A3 TMBIM1 STK16 BCS1L PNKD GLB1L KANSL1L ERBB4 ANKZF1 AP1S3 VIL1 RNF25 STK36 PLEKHM3 CDK5R2 IKZF2 PIKFYVE XRCC5 ACSL3 FN1 CPS1 CYP27A1 CNPPD1 USP37 RPE STK11IP AAMP ARPC2 LANCL1 MARCHF4 TUBA4A SPAG16 ATIC DNAJB2 FARSB TMEM169 BARD1 ABCB6 ZFAND2B CTDSP1 SLC4A3 TTLL4 CCNYL1 PECR DNPEP RPL37A CNOT9 RETREG2 GMPPA MREG ZNF142 CHPF
Column: ADVS-12-2501734-s002.pdf-33-ENSG00000144401

Genes (63): NDUFA10 SCLY MRPL44 KLHL30 AGFG1 AGAP1 HJURP SH3BP4 PSMD1 SP110 MFF ITM2C ANKMY1 DOCK10 DIS3L2 MTERF4 RBM44 ILKAP SNED1 ARMC9 SERPINE2 FBXO36 NUCLEOLIN GPC1 UBE2F COPS7B DGKD PID1 SNORC USP40 EIF4E2 RHBDD1 CAB39 HES6 IFT54 TRIP12 RAB17 TIGD1 IRS1 ERFE RNPEPL1 CAPN10 CUL3 TRPM8 LRRFIP1 HDAC4 SP140L SP100 DUSP28 GBX2 GIGYF2 DAW1 PTMA ATG16L1 ASB1 CCL20 COPS9 COPS8 PASK PER2 DNER ARL4C PDE6D
Column: ADVS-12-2501734-s002.pdf-34-ENSG00000085449

Genes (53): ATG7 PPARG PRRT3 SETD5 OXTR THAP4 ITPR1 MKRN2 ARL8B TRNT1 BHLHE40 TATDN2 HRH1 ING5 DTYMK SUMF1 VGLL4 IRAK2 FANCD2OS TAMM41 SRGAP3 EDEM1 EMC3 CRBN OGG1 VHL IL17RC HDLBP SETMAR BRK1 RAD18 IL17RE CRELD1 FANCD2 TADA3 MTMR14 BRPF1 D2HGDH ATG4B STK25 CAMK1 ARPC4 RPUSD3 BOK TSEN2 FARP2 TTLL3 SEC13 LMCD1 JAGN1 THUMPD3 SEPTIN2 ANO7
Column: ADVS-12-2501734-s002.pdf-35-ENSG00000115685

Genes (58): HDAC11 HACL1 KAT2B CHCHD4 RBSN UBE2E1 LSM3 ANKRD28 IQSEC1 SH3BP5 NGLY1 CMTM8 ZCWPW2 THRB XPC UBE2E2 TBC1D5 COLQ OXNAD1 PLCL2 DPH3 BTD MRPS25 TGFBR2 GPD1L FAM194C CAPN7 SGO1 RFTN1 TOP2B RBMS3 EAF1 RAB5A NKIRAS1 TMEM43 WNT7A CMC1 CCDC174 STT3B SLC6A6 OSBPL10 CAND2 CMTM7 NR2C2 RPL32 NUP210 SATB1 OXSM NR1D2 RPL15 EFHB EOMES ZNF860 SLC4A7 TMEM40 AZI2 NEK10 METTL6
Column: ADVS-12-2501734-s002.pdf-36-ENSG00000132155

Genes (54): KIAA1143 ZNF852 ULK4 WDR48 FBXL2 TRAK1 RPSA GOLGA4 SS18L2 TMPPE CRTAP SCN5A EPM2AIP1 ZNF621 MYD88 OXSR1 SNRK LRRFIP2 EXOG MLH1 PLCD1 ZNF620 SLC25A38 ACVR2B ACAA1 UBP1 PDCD6IP RPL14 DYNC1LI1 ZNF619 NKTR CSRNP1 TCAIM ZNF35 ANO10 XYLB TRANK1 CLASP2 TTC21A KIF15 CTDSPL CNOT10 EIF1B ZNF445 SEC22C TMEM42 CTNNB1 ZBTB47 HIGD1A POMGNT2 ABHD5 ZNF197 GLB1 GORASP1
Column: ADVS-12-2501734-s002.pdf-37-ENSG00000091317

Genes (59): NCKIPSD IP6K2 NDUFAF3 ARIH2 LZTFL1 ATRIP PLXNB1 KLHL18 SMARCC1 SCAP PFKFB4 UCN2 EXOSC7 USP4 WDR6 ZNF589 QRICH1 TCTA C3orf62 QARS1 CCDC71 PTPN23 ZDHHC3 CDC25A TMA7 SLC25A20 ELP6 SACM1L CCDC51 P4HTM CSPG5 SHISA5 SLC26A6 SETD2 KIF9 ALS2CL RHOA CELSR3 IMPDH2 CDCP1 TMEM158 LARS2 TREX1 KLHDC8B DHX30 NBEAL2 COL7A1 MAP4 UQCRC1 TMEM89 DALRD3 FYCO1 NME6 GPX1 PRKAR2A USP19 CCDC12 LIMD1 LAMB2
Column: ADVS-12-2501734-s002.pdf-38-ENSG00000163810

Genes (62): WDR82 ABHD14B ACY1 TWF2 TRAIP CISH IFRD2 CACNA2D2 DNAH1 PCBP4 PBRM1 MON1A APEH PARP3 UBA7 DAG1 HEMK1 SPCS1 ABHD14A MAPKAPK3 NICN1 RBM6 NISCH RNF123 RRP9 RPL29 DUSP7 HYAL2 GLT8D1 BAP1 HYAL3 IP6K1 ZMYND10 TEX264 SEMA3F PPM1M CAMKV GNAI2 TMEM115 MST1 CYB561D2 GNL3 DOCK3 NPRL2 RASSF1 INKA1 ALAS1 MANF TUSC2 NT5DC2 MST1R POC1A RAD54L2 BSN NAA80 PHF7 UQCC5 C3orf18 GLYCTK DCAF1 SEMA3G RBM5
Column: ADVS-12-2501734-s002.pdf-39-ENSG00000145020

Genes (56): KCTD6 SLMAP C3orf38 SHQ1 FOXP1 SFMBT1 HESX1 FLNB SELENOK GBE1 CCDC66 ARF4 PSMD6 STIMATE TASOR MAGI1 RYBP SUCLG2 EBLN2 CHMP2B ARL6IP5 PTPRG IL17RD KBTBD8 PDE12 ZNF717 MITF CFAP20DC PXK TKT PDHB STIMATE-MUSTN1 EOGT PRKCD ZNF654 DENND6A RPP14 PPP4R2 CEP15 CGGBP1 ADAMTS9 ATXN7 ASB14 VGLL3 ABHD6 SLC25A26 FRMD4B TMF1 THOC7 ACTR8 ROBO1 APPL1 ARHGEF3 RFT1 WNT5A UBA3
Column: ADVS-12-2501734-s002.pdf-40-ENSG00000114904

Genes (55): DZIP3 CIP2A ST3GAL6 GTPBP8 ATP6V1A LNP1 ZBTB11 UPK1B RIOX2 RMP64 DHFR2 ALCAM IFT57 NSUN3 ARL13B TFG CPOX NFKBIZ QTRT2 PHLDB2 ABHD10 CMSS1 CBLB TOMM70 SENP7 SLC35A5 ARL6 NAA50 CD47 PCNP NXPE3 ZDHHC23 TRMT10C GRAMD1C IGSF11 CFAP44 TMEM45A CRYBG3 ATG3 MYH15 DCBLD2 CEP97 BBX ZBED2 NIT2 CCDC191 RPL24 TBC1D23 CLDND1 PLCXD2 NECTIN3 SPICE1 ZBTB20 C3orf52 USF3
Column: ADVS-12-2501734-s002.pdf-41-ENSG00000184500

Genes (60): IQCB1 ADPRH HEG1 ADCY5 ARHGAP31 POGLUT1 RPN1 RAB43 TPRA1 KPNA1 TIMMDC1 SLC15A2 GOLGB1 GPR156 LRRC58 CCDC14 SLC49A4 TMEM39A SEC61A1 PLXNA1 MGLL ACAD9 MIX23 ABTB1 HSPBAP1 ITGB5 HACD2 ISY1 COX17 KALRN ZNF148 WDR5B EAF2 CHCHD6 RABL3 PARP9 CFAP91 PARP14 SNX4 RAB7A EEFSEC SEC22A ZXDC FSTL1 CNBP PDIA5 TXNRD3 GTF2E1 OSBPL11 UMPS POLQ RUVBL1 NDUFB4 DTX3L PODXL2 GSK3B MCM2 GATA2 FAM162A SLC41A3
Column: ADVS-12-2501734-s002.pdf-42-ENSG00000121578

Genes (57): XRN1 HMCES IFT122 FAIM ARMC8 TMCC1 NCK1 ATP2C1 CHST2 GK5 FOXL2NB STAG1 ZBTB38 NUDT16 MSL2 U2SURP PLS1 NPHP3 RASA2 MBD4 IL20RB ANAPC13 DNAJC13 RAB6B DBR1 ASTE1 ATR MRPL3 UBA5 SRPRB MRPS22 NEK11 CEP70 PIK3R4 COPB2 H1-10 PPP2R3A TOPBP1 PCCB PIK3CB CEP63 SLC25A36 RNF7 TFDP2 TRPC1 AMOTL2 DZIP1L PLXND1 PAQR9 PCOLCE2 MRAS RYK ATP1B3 ACAD11 CDV3 PXYLP1 FOXL2
Column: ADVS-12-2501734-s002.pdf-43-ENSG00000181789

Genes (52): MECOM ARHGEF26 EIF2A SERP1 SERPINI1 SMC4 TSC22D2 TM4SF1 MFSD1 KPNA4 PDCD10 IL12A SIAH2 GMPS GFM1 SLC33A1 DHX36 IFT80 RNF13 MBNL1 TRIM59 HPS3 B3GALNT1 SSR3 NMD3 MED12L MYNN PLSCR1 C3orf80 PLOD2 IGSF10 MISO1 SELENOT TM4SF18 HLTF RAP2B LEKR1 TIPARP PFN2 ACTRT3 WWTR1 PLSCR4 PTX3 P2RY1 RSRC1 MLF1 COMMD2 GOLIM4 CCNL1 GYG1 PPM1L SCHIP1
Column: ADVS-12-2501734-s002.pdf-44-ENSG00000181744

Genes (61): MRPL47 PRKCI DNAJC19 NCEH1 CLDN11 ABCC5 ALG3 FXR1 PIK3CA IGF2BP2 KLHL24 EHHADH ZMAT3 FNDC3B USP13 TNFSF10 MCCC1 ETV5 EIF2B5 FAM131A CAMK2N2 MFN1 ECT2 AP2M1 EIF4G1 DCUN1D1 DVL3 TRA2B PSMD2 TNIK PLD1 POLR2H SEC62 B3GNT5 YEATS2 RPL22L1 MAGEF1 TMEM41A ACTL6A TBL1XR1 KCNMB3 TTC14 MAP6D1 EIF5A2 CLCN2 SKIL NDUFB5 GNB4 MAP3K13 GPR160 VPS8 ZNF639 ECE2 ABCF3 LAMP3 MCF2L2 PARL SENP2 ATP11B PHC3 LIPH
Column: ADVS-12-2501734-s002.pdf-45-ENSG00000269984

Genes (49): ZNF141 MB21D2 RPL35A ZNF721 TMEM44 ACAP2 CCDC50 CLDN16 BDH1 LSG1 XXYLT1 TBCCD1 TNK2 FAM43A UBXN7 ATP13A3 WDR53 RPL39L LRCH3 CLDN1 DLG1 DNAJB11 CEP19 EIF4A2 HES1 IL1RAP OPA1 DYNLT2B MELTF LPP PIGZ DRC9 FYTTD1 P3H2 SENP5 NCBP2AS2 LMLN NCBP2 RNF168 PCYT1A FBXO45 TFRC PIGX BCL6 PPP1R2 PAK2 RUBCN RFC4 TM4SF19
Column: ADVS-12-2501734-s002.pdf-46-ENSG00000213139

Genes (58): KIAA0232 DGKQ NOP14 FGFRL1 TBC1D14 GRPEL1 TMEM128 NSD2 PCGF3 TACC3 NELFA ATP5ME ZFYVE28 LYAR CPLX1 SLC75A1 GRK4 ADRA2C IDUA WFS1 POLN MSX1 LETM1 ZBTB49 MXD4 FGFR3 LRPAP1 NICOL1 FAM53A DOK7 TADA2B UVSSA CTBP1 HAUS3 SH3BP2 EVC ADD1 RGS12 STX18 MRFAP1L1 GAK EVC2 TMEM175 TNIP2 CFAP184 FAM193A ASPNAT MAN2B2 PPP2R2C MAEA TMEM129 MRFAP1L2 RNF4 HTT SLBP MRFAP1 MYL5 BLOC1S4
Column: ADVS-12-2501734-s002.pdf-47-ENSG00000174227

Genes (65): PCDH7 PDS5A TAPT1 MED28 PACRGL KLHL5 COMMD8 ADGRA3 NIPAL1 ARAP2 TMEM33 NSUN7 RBPJ GUF1 TXK GNPDA2 TBC1D1 APBB2 SMIM20 WDR1 SLC30A9 PI4K2B SEL1L3 TLR6 SH3TC1 ZCCHC4 RFC1 TBC1D19 BOD1L1 ZBED11 LIAS ANAPC4 UBE2K SEPSECS NFXL1 LAP3 WDR19 LCORL LIMCH1 RPL9 ACOX3 RELL1 ATP10D FAM114A1 NCAPG RAB28 SLIT2 PGM2 TRMT44 DHX15 STIM2 UGDH DCAF4L1 CCDC149 FBXL5 N4BP2 DCAF16 ATP8A1 CPEB2 QDPR SMIM14 KLF3 CC2D2A AFAP1 ZNF518B
Column: ADVS-12-2501734-s002.pdf-48-ENSG00000272620

Genes (61): NUP54 CXCL3 CXCL1 CHIC2 UGT2B7 COX18 OCIAD2 TMEM165 SGCB CXCL2 NAAA PARM1 PAICS FRYL CDKL2 DCUN1D4 RCHY1 FIP1L1 MOB1B STBD1 CXCL6 REST NOA1 MTHFD2L EREG SRD5A3 LRRC66 DCK POLR2B PPAT CENPC RUFY3 SEPTIN11 YTHDC1 NMU UTP3 ANKRD17 SCARB2 SDAD1 UBA6 THAP6 SHROOM3 USO1 CEP135 SLAIN2 LNX1 CCNI CRACD USP46 OCIAD1 SRP72 GRSF1 SCFD2 AASDH G3BP2 BTC EXOC1 CXCL8 CLOCK AREG IGFBP7
Column: ADVS-12-2501734-s002.pdf-49-ENSG00000135605

Genes (60): PRKG2 EIF4E MRPL1 HELQ CDS1 PAQR3 CNOT6L TMEM150C AFF1 BMP2K HSD17B11 MANBA HNRNPD HNRNPDL CCSER1 ADH5 PTPN13 SMARCAD1 GPAT3 NFKB1 NAP1L5 FAM13A PPM1K TRMT10A SEC31A TSPAN5 METAP1 LAMTOR3 ANTXR2 COPS4 KLHL8 BMPR1B TIGD2 HERC5 ABRAXAS1 NUDT9 MRPS18C PDLIM5 PYURF ENOPH1 HPSE LIN54 H2AZ1 PPP3CA FGF5 HERC6 DNAJB14 SCD5 COQ2 C4orf36 BANK1 SLC39A8 ANXA3 WDFY3 SNCA THAP9 HERC3 RAP1GDS1 PRDM8 PKD2
Column: ADVS-12-2501734-s002.pdf-50-ENSG00000138764

Genes (58): UGT8 LARP7 AP1AR SLC9B2 BDH2 BBS12 PLA2G12A LEF1 ZGRF1 PDE5A PRDM5 TET2 ARLN AIMP1 MCUB SLC9B1 CCNA2 GAR1 EXOSC9 SEC24D INTS12 CENPE HADH GSTCD SPRY1 TRAM1L1 ANXA5 METTL14 BBS7 PPA2 UBE2D3 PRSS12 PAPSS1 CAMK2D AFG2A ANK2 NPNT CISD2 TBCK MAD2L1 CASP6 SEC24B CYP2U1 TIFA NUDT6 BLTP1 ARSJ FGF2 ENPEP ALPK1 ANKRD50 FAT4 USP53 OSTC FAM241A SGMS2 RPL34 ELOVL6
Column: ADVS-12-2501734-s002.pdf-51-ENSG00000230069

Genes (61): ELMOD2 SH3D19 ABCE1 ABHD18 OTUD4 PLRG1 NR3C2 MGST2 SETD7 GAB1 NOCT DCLK2 LSM6 SMARCA5 ARHGAP10 PLK4 SLC7A11 SMAD1 HSPA4L TMEM154 INPP4B MND1 CTSO NOAZFP ARFIP1 SCOC JADE1 USP38 MAP9 ELF2 RNF150 MMAA MFSD8 GATB CLGN SCLT1 LARP1B PGRMC2 RAB33B LRBA TMEM131L PABPC4L IL15 TLR2 PDGFC RNF175 RPS3A ANAPC10 ZNF827 TMEM184C MAML3 NAA15 FBXW7 NDUFC1 FHDC1 FHIP1A TBC1D9 SLC10A7 C4orf33 PRMT9 TRIM2
Column: ADVS-12-2501734-s002.pdf-52-ENSG00000164066

Genes (59): FBXO8 HPF1 KLHL2 AADAT TMEM192 ACSL1 FRG1 FNIP2 GALNT7 CEP44 UFSP2 TMA16 TRIML2 CLCN3 TENM3 CCDC127 MSMO1 NEK1 CFAP96 PRIMPOL WWC2 ETFDH SDHA CENPU SAP30 TMEM144 MFAP3L CPE SNX25 RWDD4 CBR4 IRF2 NEIL3 CFAP97 CASP3 C4orf46 FAT1 STOX2 ING2 DCTD RAPGEF2 CDKN2AIP VEGFC ANKRD37 SLC25A4 PLEKHG4B TLR3 AGA SPCS3 SH3RF1 TRAPPC11 PPID PDCD6 NAF1 DDX60 HMGB2 CYP4V2 DDX60L PALLD
Column: ADVS-12-2501734-s002.pdf-53-ENSG00000109738

Genes (49): TPPP SRD5A1 IRX2 OTULINL TRIO DNAH5 BRD9 ATPSCKMT ROPN1L RETREG1 NDUFS6 TERT ZDHHC11B OTULIN MED10 C5orf22 AMACR CLPTM1L CCT5 CMBL EXOC3 FASTKD3 SLC12A7 NSUN2 DAP NKD2 ICE1 MTRR NPR3 TARS1 ZNF622 C1QTNF3 TENT4A ANKH LPCAT1 SUB1 GOLPH3 DROSHA BASP1 ZDHHC11 FBXL7 MYO10 ANKRD33B MARCHF6 TRIP13 MRPL36 CEP72 ZFR MTMR12
Column: ADVS-12-2501734-s002.pdf-54-ENSG00000063438

Genes (54): PRKAA1 CPLANE1 EGFLAM SNX18 NUP155 GPX8 NDUFS4 RPL37 C5orf34 PELO SLC38A9 ANXA2R OSMR NIPBL LIFR TMEM267 MRPS30 MIER3 CCL28 DAB2 SPEF2 RIMOC1 NNT OXCT1 BRIX1 WDR70 ITGA1 EMB RAI14 PARP8 ITGA2 TTC33 RAD1 MAP3K1 HMGCS1 PAIP1 MCIDAS DHX29 FBXO4 LMBRD2 ARL15 ZBTB35 MOCS2 NADK2 RICTOR PLPP1 SETD9 NIM1K CCNO IL6ST MTREX PTGER4 SKP2 DNAJC21
Column: ADVS-12-2501734-s002.pdf-55-ENSG00000215158

Genes (53): DIMT1 NDUFAF2 PTCD2 CCDC125 GTF2H2 KIF2A FOXD1 SREK1IP1 TNPO1 MARVELD2 ADAMTS6 MAST4 UTP15 PLK2 DEPDC1B SERF1A CENPH CDK7 SMIM15 NLN SGTB RAD17 GTF2H2C MAP1B ERBIN CCNB1 MCCC2 SMN2 SMN1 BTF3 CWC27 ARHGEF28 IPO11 SREK1 ERCC8 SERF1B SHLD3 PIK3R1 ELOVL7 BDP1 TRIM23 KGD4 CENPK ENC1 OCLN TRAPPC13 AK6 ANKRA2 PPWD1 MRPS27 ZSWIM6 SLC30A5 FCHO2
Column: ADVS-12-2501734-s002.pdf-56-ENSG00000062194

Genes (55): HOMER1 RPS23 LHFPL2 KIAA0825 ZFYVE16 SCAMP1 MCTP1 RHOBTB3 GFM2 VCAN ZBED3 FAM151B NSA2 SLF1 AP3B1 ARSB ADGRV1 XRCC4 MTX3 TBCA TMEM167A WDR41 CCNH SKIC3 CAST GLRX AGGF1 RASA1 ELL2 SERINC5 FAM169A ZCCHC9 DHFR LYSMD3 POLR3G NR2F1 CETN3 ARSK CERT1 HMGCR POC5 SSBP2 TENT2 MBLAC2 RFESD POLK CMYA5 COX7C MSH3 TMEM161B ATG10 JMY F2RL1 ARB2A ARRDC3
Column: ADVS-12-2501734-s002.pdf-57-ENSG00000049860

Genes (58): DMXL1 PRRC1 SEMA6A FBXL17 DCP2 CHD1 MACIR GRAMD2B MCC ERAP2 DTWD2 REEP5 SNX24 COMMD10 SRP19 SLC25A46 GIN1 PGGT1B CAMK4 CSNK1G3 PPIC LOX PPIP5K2 PHAX TNFAIP8 APC MAN2A1 TRIM36 RIOK2 TMED7 ALDH7A1 C5orf63 SRFBP1 ERAP1 NUDT12 PRR16 EPB41L4A PJA2 PAM EFNA5 RGMB AP3S1 LNPEP STARD4 ZNF608 CCDC112 WDR36 NREP CEP120 FAM174A HSD17B4 MARCHF3 FEM1C LMNB1 YTHDC2 SNX2 FER ATG12
Column: ADVS-12-2501734-s002.pdf-58-ENSG00000249180

Genes (60): REEP2 FAM13B DDX46 UBE2B PITX1 FAM53C EGR1 KIF20A RAD50 HINT1 HNRNPA0 BRD8 ETF1 JADE2 XTBD1 HSPA9 TGFBI SLC22A4 CDKL3 MACROH2A1 MATR3 PPP2CA RAPGEF6 IRF1 ZCCHC10 CTNNA1 SKP1 SIL1 P4HA2 FNIP1 TXNDC15 CDC25C SEC24A CSF2 SAR1B PAIP2 PCBD2 ISOC1 SMAD5 C5orf15 SLC22A5 CDC23 AFF4 UQCRQ SEPTIN8 PROB1 CHSY3 CDC42SE2 C5orf24 LEAP2 HSPA4 CAMLG TCF7 GDF9 VDAC1 SHROOM1 KDM3B LYRM7 PDLIM4 KIF3A
Column: ADVS-12-2501734-s002.pdf-59-ENSG00000064651

Genes (62): PFDN1 LARS1 UBE2D2 DNAJC18 SLC35A4 PRELID2 WDR55 APBB3 HDAC3 NRG2 CD14 SH3RF2 ARHGAP26 FGF1 TIGD6 ADRB2 HBEGF NR3C1 DPYSL3 FCHSD1 HMGXB3 IGIP PCDHGC3 CXXC5 PURA CYSTM1 ABLIM3 RBM27 PCDHGA10 ARAP3 TMCO6 TAF7 SPRY4 ANKHD1-EIF4EBP3 AFAP1L1 RNF14 FBXO38 DELE1 SRA1 DIAPH1 IK HARS1 GNPDA1 GRPEL2 SLC26A2 CSNK1A1 ZMAT2 ANKHD1 TCERG1 PCYOX1L TCOF1 NDFIP1 NDUFA2 HARS2 NDST1 PPARGC1B SH3TC2 RELL2 RPS14 YIPF5 PCDHB2 DND1
Column: ADVS-12-2501734-s002.pdf-60-ENSG00000170469

Genes (63): MRPL22 NPM1 FAM114A2 LSM11 PANK3 ADAM19 TTC1 BOD1 DOCK2 CCNJL INSYN2B SLU7 RPL26L1 CCNG1 TNIP1 ATOX1 DCTN4 CYFIP2 LARP1 CREBRF WWC1 FBXW11 BNIP1 UBLCP1 GM2A MED7 RANBP17 RARS1 RBM22 FGF18 SFXN1 ANXA6 G3BP1 CLINT1 TIMD4 GALNT10 STC2 HMMR ERGIC1 PWWP2A ATP6V0E1 STK10 NEURL1B SAP30L ZBED8 NKX2-5 THG1L PTTG1 DUSP1 MFAP3 NIPAL4 CCDC69 HAVCR1 CPEB4 SPDL1 SH3PXD2B UBTD2 MAT2B SLC36A1 RNF145 NUDCD2 CNOT8 GEMIN5
Column: ADVS-12-2501734-s002.pdf-61-ENSG00000171992

Genes (56): RGS14 B4GALT7 ZFP62 MAPK9 CNOT6 TMED9 ZNF346 DOK3 MGAT1 KIAA1191 HNRNPAB RACK1 FAF2 SQSTM1 GFPT2 NHP2 MRNIP RASGEF1C F12 ZNF354B CLTB RNF44 TRIM7 GRK6 TRIM41 FGFR4 N4BP3 NOP16 FAM193B MAML1 SIMC1 DBN1 PRR7 RMND5B RNF130 MXD3 PDLIM7 PHYKPL TBC1D9B ZNF879 PRELID1 HNRNPH1 NSD1 RUFY1 LMAN2 CANX GPRIN1 DDX41 MGAT4B HIGD2A RAB24 TSPAN17 CLK4 ZNF354A UIMC1 UNC5A
Column: ADVS-12-2501734-s002.pdf-62-ENSG00000051596

Genes (51): DUSP22 DSP SERPINB9 SMIM13 SNRNP48 TUBB2B HIVEP1 SIRT5 RANBP9 FARS2 SLC35B3 FOXC1 RIPK1 WRNIP1 MCUR1 RNF182 EDN1 TRIM52 BMP6 TMEM14B TFAP2A ECI2 JARID2 LYRM4 TXNDC5 EEF1E1 NOL7 CDYL PRP4K TMEM170B RPP40 EXOC2 RREB1 DTNBP1 TUBB2A GFOD1 GMDS BPHL ADTRP PSMG4 PAK1IP1 SERPINB6 NQO2 TMEM14C SERPINB1 RIOK1 C6orf52 PXDC1 CD83 BLOC1S5 SSR1
Column: ADVS-12-2501734-s002.pdf-63-ENSG00000233937

Genes (46): H4C8 H2AC6 ABT1 TPMT GPLD1 BTN3A3 BTN3A1 MBOAT1 TDP2 E2F3 H3C4 TRIM38 GMNN H2BC4 BTN3A2 ATXN1 ID4 HMGN4 HFE KDM1B RNF144B CARMIL1 DCDC2 ALDH5A1 ACOT13 CAP2 DEK BTN2A2 NUP153 H4C3 BTN2A1 MRS2 FAM8A1 C6orf62 H2BC5 CDKAL1 KIAA0319 SOX4 RIPOR2 H1-3 H2AC11 RBM24 H2BC11 KIF13A H1-2 ZNF322
Column: ADVS-12-2501734-s002.pdf-64-ENSG00000007944

Genes (47): PRR3 ZNF391 RPP21 HLA-F ATAT1 H2BC15 TRIM39 C6orf136 DHX16 GNL1 SCAND3 FLOT1 POLR1H MRPS18B ZSCAN9 ZSCAN12 ZNF184 PPP1R18 ZSCAN26 PPP1R10 DDR1 H4C11 TRIM26 H2AC13 ZSCAN31 PPP1R11 TUBB GABBR1 ZKSCAN3 VARS2 OR2B6 HLA-A IER3 ZKSCAN4 TRIM27 ZSCAN16 PGBD1 MDC1 HLA-E H1-5 NRM PRSS16 ABCF1 RNF39 ZKSCAN8 ZNF165 PSORS1C1
Column: ADVS-12-2501734-s002.pdf-65-ENSG00000197903

Genes (59): FKBPL VARS1 HLA-B HLA-C B3GALT4 NFKBIL1 CSNK2B MSH5 NELFE HSPA1A BRD2 EHMT2 TAP1 LSM2 AGPAT1 VPS52 HSPA1B MICA C6orf47 SLC39A7 WHR1 PRRT1 RNF5 TNXB SAPCD1 ATF6B LST1 PPT2 VWA7 PRRC2A BAG6 PBX2 DXO GPANK1 LTB LY6G5C DDX39B CLIC1 TNF RXRB MICB LY6G5B APOM RPS18 PSMB9 HSPA1L AGER TCF19 TAP2 PSMB8 EGFL8 RING1 SKIC2 POU5F1 ZBTB12 NEU1 DDAH2 COL11A2 ABHD16A
Column: ADVS-12-2501734-s002.pdf-66-ENSG00000204536

Genes (63): CDKN1A MAPK13 TBC1D22B MDGA1 RNF8 BYSL STK38 FKBP5 RPL10A HMGA1 CUTA BAK1 SRSF3 SNRPC LHFPL5 FRS3 MOCS1 KIFC1 SYNGAP1 ANKS1A ILRUN TAF8 MED20 FOXP4 GLO1 CCND3 SMIM29 BRPF3 SRPK1 ZFAND3 C6orf89 LEMD2 NFYA NUDT3 TFEB TAPBP MTCH1 ZBTB9 RGL2 DAXX OARD1 USP49 TEAD3 BTBD9 PPIL1 CCDC167 PFDN6 UQCC2 BLTP3A MAPK14 SAYSD1 ZNF76 TAF11 CMTR1 ITPR3 FANCE PIM1 KCTD20 C6orf132 PHF1 ZBTB22 RPS10 PPARD
Column: ADVS-12-2501734-s002.pdf-67-ENSG00000227057

Paper: PMC12079334 (part 1 of 4)
